Paper: PMC5295039
Gene lists read by software from the paper's tables and supplementary files (Rummagene). Names were converted to human gene symbols, whatever the organism studied; row order is not kept.

Column: genes-08-00046.nxml--APOBEC_Family_Member
Caption: members are encoded in the human genome, of which, seven are APOBEC3 members [106] (**Table 2**)  APOBEC characteristics and their involvement in cancer mutagenesisAIDAPOBEC1APOBEC2APOBEC3AAPOBEC3BAPOBEC3CAPOBEC3D/EAPOBEC3FAPOBEC3GAPOBEC3HAPOBEC4
Genes (10): AICDA, APOBEC1, APOBEC2, APOBEC3A, APOBEC3B, APOBEC3C, APOBEC3F, APOBEC3G, APOBEC3H, APOBEC4
